Paper: PMC8383422 (part 2 of 2)
Gene lists read by software from the paper's tables and supplementary files (Rummagene). Names were converted to human gene symbols, whatever the organism studied; row order is not kept.

Column: 40364_2021_317_MOESM6_ESM.xlsx-miR-186-5p-Target_gene
Caption: predicted mRNA targets of miRs identified in the models is shown in Supplemental Table **6**  Additional file 6:
Genes (936): OSBPL3 KLHL24 TIPARP AP5M1 POC1B-GALNT4 FAM204A KLF12 TLR3 PPP1R12A EHF GJA3 ARAP2 STK17B MDGA1 DSN1 ALG14 CLPX BLMH ARCN1 EPN2 FASTKD2 SRSF10 CXCL13 ZNF385A LMAN1 QTMAN NIT2 VPS37A RFC1 ARIH1 TTC13 NHSL3 ARHGAP5 BCAR3 UGGT1 NFAT5 ZFP36L1 TTBK2 AKAP1 OSER1 GPR85 S100PBP RGS22 NUP155 SCD EAF1 OTULINL UBE2R2 CLK4 AFG2A GTF2A2 ATP9A LDHAL6A MRPS10 DCAF10 FNDC3A SLC23A2 AOPEP TPRG1 CADM2 UBR2 NHLRC2 GPR65 ZFYVE16 MLLT3 NIPSNAP3B PANX1 STON2 NCBP3 CREBRF SMPD3 KRT77 RSBN1L CDKN1B PEG3 MAPK1IP1L SMURF2 GCLM EP300 RAB21 PUM2 LPGAT1 SLC16A10 CISD2 DLC1 TULP4 GLRX2 BCAT1 MAPK1 EIF4E DMD RGPD6 TGFBR2 PAX5 STRN EED SREK1 SRPK1 SLC26A4 CHSY3 EIF4E3 BZW1 DHX40 FUT9 AGPS IRX2 BAZ2B TMEM167A ACAP2 FXR1 ATP6V1C2 IGSF10 RAB2A MIP PAK5 GPR37 PPP1R12B TMEM35A ATG7 NOG WNT7A STOX2 LMBR1 RB1CC1 SLC39A14 NADK2 SLC30A8 PLEKHA3 ACSM2B PLPPR4 PCDHAC1 SHOC2 MAP4K3 TICAM2 DCP1A NEDD4 LGALS8 NCKAP5 PARG FZD3 TMED4 MTDH SPTSSA ANO2 CASP9 MAP7 ANKRD12 BTRC C2orf69 EIF2B2 TMED2 UBE2Q2 PIGV HOOK3 MOSPD1 GYPA MPLKIP LAMTOR5 REL CREB3L2 PPTC7 PDE3B UBR3 MBLAC2 ZNF706 RNF216 ZC3H11A ATXN7L3B GID4 TERF2 TRIP4 GPR183 WAC HELZ CA1 MTMR3 LIN7A NASP RAD54L2 STAG2 MSRB3 MOB1A PCDHA8 NEGR1 ELK4 NOL4L KDM7A IGF1 PBX1 ZNF831 ZNF592 FAR1 NRL DSPP NR5A2 ADCY5 PDCD6IP PDCD10 PSMD5 PDGFC WIPF2 LAMP1 TMED7 HYCC2 CHST2 ATAD2 MASTL SPAST CILK1 FHL5 SNX30 FBXO48 EIF5B OCLN BPTF WTIP MORC1 PLEK MAPKAPK5 ZNF710 ATXN7 SH3RF1 CDC5L NDN BRWD3 PHC1 GRIA2 ELF1 ARFGEF1 PDK3 ZBTB39 ZDBF2 BCL2L11 CTDSPL2 PARVA COBLL1 RDH10 KCNB1 ARMH4 INO80D TRAF7 CHD9 FECH ABI2 DYNLL2 SALL1 MITF CDC73 WNT4 PAK3 SMAD2 CEP57 PDS5A PABPC1 TLN1 KLB NR4A2 PPIP5K2 TMEM184A SLC17A8 HNRNPU FMC1-LUC7L2 VPS53 LRRC10B TOP2B ATL1 SLC16A9 IL2 C4orf46 EIF2S2 ODF2L SUMO2 SKIC3 LRP12 SOX11 CENPK C21orf91 ZC3H18 LMO3 ZBTB34 NAA35 MOSMO SESTD1 MTMR6 SULT1C2 GMFB PSMD12 KIAA1614 SRSF9 TMEM184C ATP5MC3 CYB5R4 SPSB1 NKX2-1 ARMC8 ELOVL6 ACTR3 KLHL23 SNX2 FRMD4B PCDHA9 MAP2 NDRG3 SEM1 TMEM151B KLHL31 PALD1 LARP4B PDP2 MTF1 MEX3B CCDC171 CAMLG GABRA4 FAM216A ZBTB21 FAM13A SLC5A12 MXI1 MYPN GPR12 CCDC80 DPP9 NPR3 ELP2 ERCC6L CCDC30 PIGF RSRC2 DDR2 CISD1 SEC62 CAST MAN1A2 BICD2 METTL21A ABCC1 SLC10A6 IFT74 ZZZ3 NCBP2 NUP37 SLITRK4 CALB1 RBMX2 MME LHX4 PCDHA11 LAMP2 USF2 TOMM6 FUT8 ZNF644 TPR CDC42 GCC2 CELF1 UHMK1 CADPS PAN3 XRCC5 ARIH2 RNF11 BMP2K TXNIP IGSF3 SENP6 SCN2A ARHGAP26 FNDC3B CXXC5 PDGFA VAPB USP37 DHODH MIER1 MORC2 MAPK6 CAVIN4 NSD1 SYT7 VCF1 HERPUD2 PTEN ONECUT2 SPTLC2 BMPR1A RSPH10B2 PCSK1 PCDHA4 RAB4A AFG3L2 MFAP3L RAB3IP DUT IRF8 PIK3CA AGFG1 RBM7 RPS6KA3 EIF1AX SESN3 NMT1 MYT1L POFUT2 SEC61A1 MTCL3 FAM114A2 INSM1 DDX3X RELCH SMC3 CREBBP GARRE1 THEMIS SEPTIN7 CCDC186 ZBTB7A OCIAD2 SHPRH PSPH KCNK13 FOXK1 IPO5 MFSD6 MPP3 SPRYD3 GNAZ PCDHA5 CGNL1 CLSTN2 SUZ12 RHBDF2 YIPF6 PHF21A KCMF1 AFF1 ING2 TNIK LETMD1 SRPK2 SLC35D1 NAA15 APTX ZNF281 CYCS CNTN5 HNRNPC PCDHAC2 ZNF608 GLP2R TMCO1 MCTP1 SMLR1 AGPAT5 JCAD HMGB1 HUNK QKI PIK3R3 RAB11B BDH2 TRHDE SP3 IGF1R CHSY1 SDC2 TMEM183A NLE1 ACSBG1 VEZT DUS3L PTPN11 DHX9 EPC1 PLXDC2 ANK3 KCNJ15 OXSR1 RPS6KB1 EIF5 MCFD2 CNTNAP2 ANKRD28 UBE2B EIF3A DGKH SNAPC3 LVRN RNF170 TRIM67 CDK14 SLF2 G2E3 TUT4 PDE4D ATP1A2 ZNF70 ALG11 PKNOX1 EXD1 CRAMP1 RBM26 HCN1 ZDHHC23 TMEM242 ARPC2 IGSF11 SORT1 JPH3 BBIP1 RAPGEF4 TNKS2 AKT3 TMF1 SLC30A7 TRAPPC8 CDK5R1 EPC2 OSBPL8 DARS1 RGPD4 CNKSR3 DSTN JAG2 SNAP25 TTPA PCDH17 FAM168A TBCEL TMED8 ANTXR2 ZBTB10 UBXN7 PEG10 HOOK1 PCDHA2 ZBTB20 FAM161A SYT11 CPEB2 MIB1 BAHD1 SH3PXD2A AK3 RPS15A ITGA6 TEAD1 TFAP2A KPNA1 ERI1 CNTN4 RIOK3 BTBD3 SMIM12 TMOD1 SERAC1 PARD3B NECAB1 VPS26B PAPPA2 DCLRE1C FTO MBD2 GPATCH2L NAA40 AFTPH IRS1 FOXN2 ATP6V0E1 ARHGAP22 SNX27 NDUFB9 SENP7 CLDN1 MAP3K2 VGLL3 SSBP3 RNF181 ZBTB8B NYAP2 UBQLN2 SLC9B2 JMY SEC63 ASB7 TCF21 KLF7 TRPC1 PCDHA1 RPRD2 MEIOC JAG1 KPNA6 FKBP14 SCN9A PGM3 RAD23B SYT10 CHIC1 SMARCA5 PTCD1 TSC22D2 FAM229B GINM1 CDC42BPA SGPP2 ZNF652 RAB11A NXPH1 C1QTNF3 SETD9 TMEM218 NARS1 PDE12 BACH1 LHFPL2 SBNO1 SUCLA2 FOXK2 CSNK2A1 GFPT1 CELF3 DKK1 DYNLRB1 SAMD12 HNRNPR SNX18 PSME3 NUDCD2 PPP1R15B SCOC RAB29 DDX42 CDKN2AIP PDE3A PIAS2 MON2 KLHL11 WIPI2 CCND2 CHRM3 ZCCHC14 CUL3 RNF125 NUCKS1 LUC7L2 PXDC1 THRB CMC1 PTGES3 KIAA1328 SRI PHIP ANO6 KIAA0408 GDF6 PCDHA6 INTS2 RAD18 CABS1 SSH1 MTSS2 DNAJB4 ATP2B4 DOCK3 ATP8A2 CCNDBP1 APBB2 FGF2 RORB ABCC2 DNAJC27 SPPL2A WDR44 SYT6 GCNT4 LYSET SMAD6 SHANK2 ZFAND3 FICD ZIC5 CADM1 RBM38 NUS1 TSPYL1 CKAP4 WNK3 SEC31B PGGT1B NKAP ARK2N PPM1B GFRA1 TMED7-TICAM2 RILPL1 CHERP EXT2 TMTC1 HNRNPA0 NDFIP2 PRKAA2 DENND5B SLC22A23 NBEAL1 RIMOC1 HPSE SATB1 AZIN1 ARHGAP42 PMEPA1 CCZ1B MAML2 BTD FBXO47 PCDHA3 BLTP3B PAQR3 MACC1 TENM1 SIPA1L3 CDK6 CDC50B HOXB2 LCOR PCDHA13 FOXD1 FAM241A LIN7C PDS5B BET1 KCTD16 ARMC10 AKIRIN1 CPEB3 TFAP2B CACNG2 POLH KNDC1 CA5B SKP1 CLVS2 DEK SAMD4A FIGN DTD2 MEX3A PID1 RORC LRRTM3 RRAGD PCDHA7 GK5 ICMT CASK PHLDA3 PDCD4 C6orf62 GOSR1 NCOA4 SLC35A3 PSD3 FAM124B CAB39L PCDHA12 CCDC144A PTH FRMD4A SLC22A15 UNC45B ERI2 INVS CDR2L MMAA PTAR1 PURB TIGD7 SMIM15 CTNS FAM193B METTL24 SCAF8 TMEM168 IDS ZCCHC24 RBFOX1 TBC1D12 PDE10A EIF2D HNMT TMBIM6 KAZN FAM120A GTF3C2 YAF2 ST13 ROCK1 FGF7 PYGO1 DUSP7 KBTBD7 MAFG ACVR2B XIAP RSU1 UPF1 SMIM8 HYCC1 YY1 TDRD15 OTUD6A HEMK1 MBD5 ADGRG7 SRGAP2 FHIP2A UBE2K GRIN2B KMT5A HIF1A UBE2W TENT4B ZKSCAN3 MYT1 KDELR2 BRINP2 DNAJC8 IMPG2 GIPC2 ZBTB8A RPA3 GPCPD1 SPRYD7 TERF1 GRIN3A FAM117B ZFP36L2 OTUD4 ASXL3 NUP35 LOX CCNT2 BCL11B ZNF449 RSPH10B SLAMF6 PTCHD1 DDX52 BSND CHMP4C ZCCHC4 ABRAXAS2 AGO3 TMEM170B CYLD PPP1CC BTF3 SGMS2 COL6A6 CCNF BMPR2 TMEM132B PTS TOB1 WWC3 B3GAT2 KIF3A NSG2 NRG2 LRATD1 TFDP2 XPOT RBFOX2 LNPEP DAZAP2 PSPC1 HMGN5 SYTL3 PRPF40A MXD1 DIXDC1 SACK1B ACSM2A PSMD11 CNTNAP1 GLIPR1 AKAP5 VXN RAB6A TMEM236 SAMD8 MDFIC ELAPOR2 RUNX1T1 UBAC1 SYCP1 GNAI1 RIMS2 SP4 RAB41 RNF217 PRDX6 EFEMP1 EMP2 ENPEP BMP5 PRKCA CEP41 CPD MMAB SYAP1 HNRNPUL2 SMNDC1 EDA FGF5 BNC2 CREG2 KHDRBS3 VSIG10 ZC3H6 TRPM7 KRR1 ZDHHC13 AIDA DIRAS2 CNOT7 HAS2 PCDHA10 SNRNP48 ASAP3 SERINC3 ZNF81 CHURC1 ATP5MF-PTCD1 KMT5B

Column: 40364_2021_317_MOESM6_ESM.xlsx-miR-192-5p-Target_gene
Caption: predicted mRNA targets of miRs identified in the models is shown in Supplemental Table **6**  Additional file 6:
Genes (212): MTMR4 GRIN2B ARHGAP19 ENY2 GLP1R CTCF CEP43 ADGRG6 ATG2A TDG CXCR5 YY1 ARHGAP36 GDF11 PPP1R3D PPP1R1C EIF1 ALG6 NFAT5 OLIG3 RB1 ALX1 PAPLN USP1 APTX KCNA7 PTPRT IL6ST XPO4 NIPAL1 PDP1 SLC25A11 RAB2A ENC1 DYRK3 RFX6 RAB32 SYT6 AP5M1 FRMD4B PKP4 XIAP ASXL2 WSCD2 DIAPH1 WDR44 MYO9A EMC7 RUNX1T1 TRIM44 GABPB2 DDX50 NKX2-5 GALNTL6 FRK TAOK1 ZFHX3 NCOA3 PRKG1 LIMS1 AMER1 MSN ASB6 DCK DNAJC19 KLHL15 PTCHD1 CBL CCNT2 SLC9B2 CTNNBIP1 SCN1A SLC39A6 BHLHE22 CHD7 SH3RF3 IER5 RUNX1 DLG5 CCDC171 ZNF366 ZFP36L1 SLC23A3 NR6A1 ARHGEF39 S1PR1 WDR7 CTH KRABD2 GAPVD1 ATG7 CLSTN1 VPS53 CDC6 DYNLT5 KIF1B DICER1 PRKACB BLCAP ELOA PRKAR1A TMTC3 ATP6V1C2 TYRP1 EIF5A2 SOAT1 ARFGEF1 CREB5 TSHZ2 ELP4 SLC11A2 CACNA1I DNMT3A ZBTB20 TYMS ABHD2 COL5A1 KCNK3 FNDC3B DPP10 PARP8 NKAIN2 FAM167A SLC5A3 SNX33 UBE2QL1 RFFL ANAPC16 LMTK2 RPAP2 DBT INTS8 ALCAM H3-3B SCARF1 PCNP WNK1 PRPF31 PDHB GMEB1 PCDH17 TOR1AIP1 FAM229B KPNA6 ZNF536 CENPP PLXNB2 KCNJ6 ZNF280C ANKRD44 KCNK1 DST RNF217 ACTBL2 DCC MIPOL1 FABP3 RICTOR ACVR2B CLVS2 KPNA4 ZC3HAV1 HIGD1A NDUFB9 LRIG2 NAA50 AP3M2 LDB3 MTCL3 UBE2V2 RAD54B SRGAP3 TRPM7 LPAR4 WWC2 C4orf46 B3GALNT2 EREG GPR22 PCK2 ACVR2A MYLK ZEB2 TOR1A TRERF1 ALKBH8 SRPX2 NIPBL RAP1GAP2 CCDC152 ARL4C DDX49 ZPBP2 FOXN1 MCTS1 MFAP3 PHTF2 CPEB4 FAXC FTO OSBPL10 SERINC4 SRSF6 PLEKHO1 ZBTB34 MAPK1 MMP16 CDON B4GALT2 DIAPH2 IGDCC3 SMC5

Column: 40364_2021_317_MOESM6_ESM.xlsx-miR-296-5p-Target_gene
Caption: predicted mRNA targets of miRs identified in the models is shown in Supplemental Table **6**  Additional file 6:
Genes (200): GABRB1 LRCH4 F10 TRMU EMX1 ANTKMT NFIC FDX2 IGLON5 CADM3 SLC16A13 SLC25A23 JADE2 CALCOCO1 RSF1 PLEKHA2 SOX12 PTPN5 RAB43 BSN ECHDC1 GDI1 ISY1-RAB43 HIPK2 TTC9 NRG1 XKR7 KAZALD1 SYNGAP1 FKBP8 TMEM135 GMPR MOCS1 LARGE1 RPRD2 GPC2 AAK1 ONECUT2 KLHL30 KLHL26 TGFB1 CNNM4 TSFM ATXN7L3 PPFIA3 NSD1 DPF2 VPS18 ARK2C FBRS HOXB6 NOVA2 USF1 PIK3C2B NEUROD2 CNNM2 PPM1N DBN1 POLL ZC3H10 PRKACA NRG2 KCTD15 WASF2 IPO11 INPP5K DLGAP3 PCDH1 WNT9B NYNRIN SETD7 ADAMTS10 RTN2 C16orf96 CYP46A1 TMEM229B SND1 NUAK2 SPNS2 ATG2A TSPAN31 ATG2B TRIM41 MACF1 RAD51D SPRY3 SRF GADD45GIP1 BBC3 DDR1 TMEM134 POU3F1 RNF19B CBX6 ACTR1A RAB4B PRELP SRCAP EHD2 CLIP3 PHC2 LRFN1 STAT3 VPS51 RIMS4 ZCCHC3 SLC4A5 CACNG8 CAD STOML1 MYO1A ZBTB7B SLC5A2 STX1B ZC3H7B NGFR SLC6A4 SLC75A1 GAREM1 MSH5 ELMO2 GAB2 DYNLL2 TMEM115 CCAR2 LEP SEMA4F LRP10 ABCB8 SLC30A3 PLLP HEYL BMERB1 SEC31B ATP2A3 RNF44 DYRK1B LDLRAP1 YIF1A CNR1 FAM53B PRRT2 FGFR1 MAGIX DENND2B KMT2B UBE2J1 CCDC9 LUZP1 LZIC CTIF CPLX3 SCNN1G PPP2R5B THRA FAM222B BAHD1 FOXP4 NUMBL TMEM158 WDTC1 RAB37 CNTFR SRRM3 CMTM4 TAOK3 CASTOR2 ISCA2 MLLT3 EPN1 SMG7 HM13 KCNA6 HIPK1 TRNP1 JDP2 TFRC AMMECR1L LYPLA2 TEAD3 DIRAS1 CD248 LIMD2 TAL1 ZBTB7A CAPN6 VKORC1L1 MORN4 PLPPR5 ADGRL1 SLC29A4 STK16 ARAP1 ARRB1 ATP8B2 SLC25A22 RNF5 APOLD1 HMGA1 DNAJB1

Column: 40364_2021_317_MOESM6_ESM.xlsx-miR-342-3p-Target_gene
Caption: predicted mRNA targets of miRs identified in the models is shown in Supplemental Table **6**  Additional file 6:
Genes (315): PIK3IP1 GSPT1 CLEC7A KDM6B SAMD4A THAP1 PRKAA2 METTL21A FBXL20 TTBK2 BHLHE41 SOX6 IFFO2 GOLM1 NDEL1 LRRC15 CUX2 PDGFRA IPO5 NCKAP1 NKAP DGCR2 KLHL18 OPHN1 WBP1L DNAJB14 ARMCX3 PKDCC CDK6 CNNM2 EDC3 OTUD4 ZIC4 DNAJC6 EHF DDX50 SV2A FIGN ABI2 AGFG1 AKT2 TMEM179 NRIP3 XRCC5 MYLK3 SMTNL2 WDR37 SESTD1 ID4 UQCC1 KDM2A KCNA4 EPN2 EEA1 FHDC1 FBXL3 GMEB1 TACC1 NDUFA11 SARM1 CBX5 ATXN1L DNM1 LDAH RASA1 FAF1 FOSL2 UPF1 WTIP SETD7 FAM53C LSAMP RASSF1 BMP2K KCMF1 ZZZ3 MRFAP1 AKIRIN1 EPM2AIP1 P2RX6 NFAM1 MMAB ZBTB5 MLLT6 DSCAM CHRM3 FOXQ1 CDYL2 COLGALT2 BMPR2 DCX POU3F1 UBE2D2 CAMKV DDX3X ZFP69B PTPRN2 RMND5A NKX2-2 CSK PDE3B ZFR CCDC184 EDA GPC4 ARHGAP44 NCOA7 ZBTB4 RTL10 EPC1 RAP2B MEX3A GFRA1 DUSP16 GP5 YPEL1 EP300 UBE2G1 GLG1 RGP1 PIWIL2 HOXD9 SLC41A2 TBX15 TFEB SPOCK2 CFL2 CCNT2 TXK NBEA DLGAP4 MDM4 PRIMA1 RPRD1A SERPINE1 TBR1 PMF1-BGLAP NSD1 RASSF4 METTL8 ITPRIPL2 RCC2 DMBX1 PPFIA4 NUCKS1 TMEM98 SEC31B RSBN1 DYRK2 SORL1 OLFML2A SH2D4B VKORC1L1 HSD17B8 MORC2 DDX49 NECTIN4 RBM20 KMT5B MSANTD3 XKRX C19orf25 FUT8 FAM222A GCNT3 INO80 BSN SH2B1 ATP5MC3 CAVIN1 GID8 BCLAF3 WDR5B DRC5 SP8 TBX18 JCAD PAX5 AFF1 CCDC171 FGF10 INO80D LRRC57 ZNF226 NEO1 YIPF2 LRRC4 UCN2 ANKRD52 CAMKK2 ZBTB26 CASP2 WDR77 FXYD3 EDNRA SGMS2 CACNA1C CSF1 FAM241B AFP MAGIX ZNF280C ADGRG2 IPO9 FBXO32 CTBP2 UBE2L3 NOMO2 FRMD3 POLH PSMD12 PCIF1 FLNC GPR75 VSIG8 CELF1 PCDH17 GXYLT1 MTDH RPS6KA1 PDLIM2 DNM3 AP2M1 HAT1 PLEKHM3 ZDHHC9 KPNA6 OSER1 UBN1 EXT1 ZNF641 LMX1A MATN1 RGS4 BCL2L1 NRF1 DUSP6 MYORG MMS19 SLC5A3 SPRED3 GRIN2D KAT7 YARS2 SAMD7 TIA1 CA12 USP13 PAOX GOSR1 P4HA2 ZNRF3 ABRAXAS2 CD180 TCF12 TRMT2A PLEKHH2 APBB2 RFX3 HUNK BEND4 KLHL24 CEBPG TRMT6 KLF7 PAX7 LRP8 KMT2D IRF1 CAPN7 PPP2R5E KCNE4 SLC16A1 SLC10A6 CAMK2N1 FOSB CPSF7 HIP1 ANKRD17 PLAA AAMP SYNPO2L MBNL3 STRN KLF13 NEURL1B GRIN1 HYCC2 MLC1 DTNBP1 HARS1 BCL2 SEPTIN11 KMT2A RASAL2 TANC2 FAHD2A BTBD7 MSI1 TNPO3 TASOR TBC1D1 TFDP2 FZD5 CYP26B1 INHBA SNAP25 PYGB BTN2A1 RAB3C FRMD4A MINK1 ZNF652 PSME3IP1 NPEPPS

Column: 40364_2021_317_MOESM6_ESM.xlsx-miR-374-5p-Target_gene
Caption: predicted mRNA targets of miRs identified in the models is shown in Supplemental Table **6**  Additional file 6:
Genes (746): MEIS1 NCOA2 TAFA2 ABR MOB4 GNB2 CCDC148 RNF222 PDP2 PHF21A HERC2 STX17 BOLA3 BHLHE40 SEC23IP PARP8 HSPA9 PIK3CA SWT1 CSMD2 CRNKL1 PCDHA12 FOSB ST6GALNAC3 MGAT4A ELAC2 ASB4 PCDHA1 CYFIP1 LPAR3 GPC6 FAF2 FBXO42 NMT1 SLC35A3 RNF115 PDE4D HOXA11 DUSP6 GABPB2 SEMA3D ZCWPW2 LHX5 TXLNB DCLK1 CHD7 ANKRD13C TENM1 ZNF81 MZT1 FBXL3 PCDHA8 NLN RELCH FGF18 DLG3 IL1RAPL1 HSDL2 ST8SIA4 AMN DSEL HSBP1 PTPN11 CRAMP1 ARHGAP20 KANSL1L PMPCB CHRM2 SLC6A14 SCN1A MECP2 NTN1 RNF11 ETV5 BRINP3 AFF1 AFF4 PCDH10 C1QL3 RFESD NOG RORB TNRC18 UBA6 KIF20A BTBD7 FRMPD4 PAPPA SLC25A33 OCRL PTPRG PCDHAC1 MAPRE2 SNRPC NRG2 NAA35 MEX3A SCOC KLHL29 RSF1 TGFA LIG3 PRKCE RAB10 CD40LG FOXD2 SNTG1 UBE2J1 MINAR1 NEUROD1 KCNJ6 SLC30A10 SLC15A4 SLC30A1 DNAJC22 EPHA8 ARHGAP5 SERTAD4 NKX2-2 ZFAND4 GPR161 PRPF40A ZBTB10 CD47 PDE10A DZIP1L DCAF1 PARD6B RMND5A SLC6A5 BZW1 RASSF8 GPT2 GRAMD4 RIPOR2 BCAT1 CNOT8 ABAT ZNF281 HGF GPR75 CSNK1G1 TNRC6A ZNF704 PLD5 PPM1K RGS14 ASCL1 KRR1 ZBTB46 COPS2 SCN2B UBE2E3 FZD5 TSPOAP1 MAP2K4 RTKN2 AMD1 SETD2 POMP PAQR3 DCUN1D1 PCGF3 XPOT NTF3 MSI2 YOD1 ING1 TCERG1 NR3C1 KLHL18 GRAMD1B ZEB2 MBD5 POGZ GABPA BCL11B DCP2 EDEM3 HOXA10 USP47 MMP14 HCFC1 NEUROG2 PCDHA10 QTMAN C11orf58 SMAD6 DGAT2 PCDHA5 PPM1H IFIT5 HECTD1 C19orf81 TAF4B PLXNC1 RANBP9 JAM2 FBXO32 CNIH1 ETNK1 SETD7 TMC7 AFF3 ZNF207 VWC2 SYP MCFD2 BEND4 RGS7BP SEMA5A BMPER VCPIP1 AGFG2 MYO9A SMYD4 GADD45A PCDHA11 KERA ACVR2B WNT16 NR4A3 MEX3B STYX KLF8 ZNF771 PAPPA2 PAPLN MAP3K2 BIRC3 PDE4A RAB21 TMEM185A ANKRD12 NCBP1 ATP1A1 FOXD3 CILK1 EFNA2 ZNF423 CA12 EDIL3 PPP1R3F LSAMP MSX1 CYP26A1 ST18 RNF214 PRPF38B ZC3H8 PMEPA1 TCF4 NCOA1 LEMD3 SCIN PHRF1 CALCOCO1 TNKS2 ZC3H7B ADGRL2 CSRNP3 H3-3B TENT2 ZNF236 ASPN ARL2BP SETBP1 DMXL1 DACH1 LHFPL2 MYLK ZDHHC3 ZBTB20 COG3 PELI1 UHMK1 HSPE1-MOB4 FGF9 SUCNR1 MYZAP FAM13C CERS3 MME KAT6A SP4 TAOK1 NIPBL RAI1 PRIMA1 STUM SLC10A7 NFYB SLC2A2 WNT3 PRRG1 PCDHA2 IQSEC2 PRKG1 MKX PKIA PNRC1 SCN5A PPARGC1A CDC42BPG SLC25A16 CYP26B1 CDK19 LPAR1 ESRRG RAB38 TOR1AIP1 PLEKHM3 GLG1 SEZ6 MTCL3 SRCIN1 DNAJB1 EIF2AK4 TRERF1 GTF2A2 EGR2 ARIH2 MAPK1IP1L RAB1A NFIB PDE7B ABCG2 CRIM1 LARP4 DMD FZD8 RBFOX2 TTLL7 GAS7 PURA CCDC89 STK38L PPTC7 STRN RALGDS ZZZ3 PHACTR2 TAF5L ADORA2B RNF14 WDR11 TMEM184C PPP2R2C RC3H1 CNOT2 TRPM3 ZDHHC9 SPTLC1 PCDHA13 ADAMTS5 ATXN7 TMEM108 SLC16A1 PCDHAC2 ZDHHC20 TMEM38B CELF2 NFKBIZ SLC6A17 CPEB4 MED12L CAPZA2 PSMF1 UGCG DR1 STK4 DNMT3A PNPT1 PTEN RORA NRK CYP7B1 MED13 C11orf87 TBC1D9 MBNL1 SLC71A1 FGF5 AKT1 IGSF10 PCNX1 DUSP19 KTN1 GATA3 RNF38 METRNL ETV3 TACC1 TRPV3 IQCK ACSL6 SF1 FGFR2 NUAK1 ATAD2 KCNN3 HR PDE3A EPS15 PGR GOPC ATP8B2 RASA2 CDC73 PIKFYVE RFTN2 MON2 ZBTB43 SLC24A2 PRR16 KLF3 FOXG1 PSME3 TOP1 ANAPC16 ZNF189 PLXNA2 SLC30A5 HSD11B1 LARP4B C5orf47 PLPP3 CTTNBP2NL TPRG1 CDYL2 ATAD1 GPR50 AKAP6 EIF4G1 INHBA UBE2H SRSF7 PTGES3L RASA1 PUM2 ONECUT2 FAM222B CLIP4 RCAN1 SP3 FGF12 CYTH3 ELAVL4 RSRC2 SHANK3 PCDHA3 SMARCAD1 IL10 EPB41L1 SPICE1 SPOPL KDM7A FOXO1 RIC1 NUP85 EPHA4 ADNP NPPC MAP2 BACE1 EIF4E ARL15 CAMSAP2 HUNK SPRY2 KIRREL1 TBX4 ZSWIM6 TET2 WDR37 CCNE2 CCN6 TLE4 CCL22 SHISA6 CFAP44 CREB1 AKT3 HES1 ARCN1 VAMP2 ARHGEF40 GMEB1 NHLRC2 EDAR DBR1 ST8SIA2 ZNF516 CALD1 UBE2I ATXN1 PI15 RALA SLC7A14 MYO10 MBNL2 ANK3 SOX4 TMEM267 SKI NUMBL VCAM1 SCRN3 SRFBP1 KCTD19 PABPC1 SKIC3 SYDE2 EFNB2 SRPK2 MFAP3L EIF2S2 PIGW HECTD4 SNTB1 CDA MIPOL1 CCNL1 CEBPB SYNE1 ZNF644 ZNF462 CSMD1 ERC1 PROK2 LDLRAD4 FNIP1 SOCS4 N4BP2 TEAD3 KLF7 PCF11 CHST2 QKI HLF SH3BP5 DZIP1 NFIL3 L1CAM BICC1 ABCA8 ABCE1 SP1 HAPLN1 PPP6R1 MYORG ZCCHC14 CREB3L2 ADRB1 FABP2 GBX2 RHOQ DOK6 GRIN2B CEP350 LCOR PDZD2 RAB2A OSBP ZER1 ZFP91 AK4 EN1 HEG1 ZMAT3 SYT14 PITPNC1 RRP15 APC SHOC2 AHDC1 RAB22A POU4F1 RER1 DESI1 FRS2 WNT5A ANTXR2 SGIP1 SAP30 TCF21 ETV6 UST HOXD11 RBM27 BMP2 WNT2B HAPSTR1 PCDHA9 SEC23B DYRK1A FAM216A ACTN1 ELOVL7 RAB5B MICAL2 BARHL2 SIX6 LCA5 STXBP5 RFX4 TMSB10 VEGFC USP15 BTBD9 TRAPPC13 NR4A2 PSD2 TFAP4 HSPH1 TMEM161B PITX2 PPIG EIF4G2 NCKAP1 RFX3 SETD1B NCK1 GTPBP10 MAP2K6 SPPL2A NPTX2 NEDD4L RYBP CORO1C CRTC2 NOVA1 ABCB11 USP38 PKNOX1 DSG3 LIN9 CEBPA NR2F2 NXPE3 MLX SNTB2 WRN ARID2 BLOC1S6 UBE2B ATP2B2 FECH STMN2 CADM2 CAND1 KIAA0408 METTL21A NFIX CEMIP INHBB FOXP1 PURG PAX6 ATF2 WWC2 LMLN TMEM123 ZBTB34 MYT1L ATMIN XK TFDP1 SNX17 CNST CNTN4 ZNF710 TXNL1 DIPK2A ARHGAP23 NRDE2 SERTAD2 USP30 NRN1 MEF2D TLR4 HSPA4 ZDHHC5 ACTN4 ANLN SLIT3 COA8 DNAJC6 ITGB1BP1 TET3 ONECUT3 EIF3A OSTF1 CLDN14 MSH3 CCL2 SATB1 PRKCA IRS4 ARL5A ZCCHC24 HDAC9 ZC3H6 CTDSPL2 GLIS3 GNPNAT1 FAM169A SSX2IP TTBK2 MINDY2 NEO1 MAPK6 STX7 CTDNEP1 CCL8 BSDC1 JMY PCDHA4 NFIA SPPL3 TRAPPC8 RNF44 LARP1 HIPK2 DENND4A PCDHA7 GTPBP1 MIA2 POC1B-GALNT4 CDC42EP3 ADAM10 EN2 PLCE1 CRK PWWP3B L3HYPDH CYBRD1 UBXN4 LPP HOXA1 PDE8B GNPTG SRGAP1 PDPK1 SLC35B3 PCDHA6
